Paper: PMC7139734
Gene lists read by software from the paper's tables and supplementary files (Rummagene). Names were converted to human gene symbols, whatever the organism studied; row order is not kept.

Column: cancers-12-00558.nxml--Genes
Genes (16): ACYP2 BCL2L1 MPHOSPH6 STN1 ZNF208 CTC1 DKK2 DHX35 ZNF311 TERT DCAF4 NAF1 GRIA4 PXK RTEL1 ZNF676
